Source: Rummagene, which extracts columns of genes from supplementary tables. Genes are given as human symbols even where the study used another organism, and not in the table's order.

Genes (20): ABCC11, C3orf62, CAMK1, CNOT3, CNOT9, DUSP12, FES, HFE, HLA-G, LAMB1, LRRC23, METTL13, MICA, PAOX, PAX8, PDZK1, PFN2, PRMT5, SLC44A2, TRPV1
Column: 12864_2014_Article_6922.pdf-3-Gene_symbol

Genes (563): ABCC11, ABHD14B, ACADS, ACAN, ACE2, ACER2, ACIN1, ACO1, ACSBG2, ACVR2B, ADAM12, ADAMTS8, ADCY3, ADGRG2, ADGRG6, ADORA1, AGAP2, AKAP4, AKNAD1, ALKBH2, AMER1, AMPD3, ANK2, ANKLE1, ANKRD13B, ANKRD13D, ANO7, ANP32E, ANPEP, AP2M1, AP3D1, APBB3, APLP1, APOA2, ARAP1, ARFGAP1, ARHGAP44, ARHGAP6, ARHGEF6, ARID3B, ARIH1, ARPC2, ARRDC1, ASAP3, ASB13, ATG16L2, ATG7, ATG9A, ATP11A, ATP8A1, ATPAF2, AZIN2, BABAM1, BAG1, BAK1, BAZ1B, BBX, BCR, BEAN1, BICDL1, BLM, BLOC1S6, BPI, BPIFB1, BPIFC, BPNT1, BRPF1, C15orf40, C19orf12, C1S, C2CD3, C3orf62, CACHD1, CACUL1, CAD, CADM4, CAMK1, CAMK2A, CANX, CAPN5, CARD9, CASKIN1, CCDC28B, CCDC47, CCDC81, CCDC88B, CCDC9, CCM2L, CDH16, CDK11A, CDK5RAP2, CDKL1, CEP85, CFAP99, CGREF1, CHAF1B, CHIT1, CHRD, CHRNA1, CHRNA4, CLCN2, CLCN6, CLCNKB, CLEC18A, CLIP2, CLK3, CLPTM1, CLSTN3, CNOT3, CNOT9, CNTNAP1, COL16A1, COL6A1, COPS7B, COPZ1, CORO1A, CPT1C, CRHR1, CROCC, CSE1L, CSRNP1, CTNNA1, CTSA, CTSC, CUBN, CUL1, DBX1, DCAF1, DCP2, DDX31, DDX54, DDX55, DENND2B, DFFB, DISP3, DKK3, DLK1, DMBT1, DNAH17, DNAH3, DNM2, DPP9, DQX1, DROSHA, DRP2, DTYMK, DUS1L, DUSP12, DVL1, DYRK1B, DYRK4, E2F4, EEF2, EEFSEC, EID2, EMX1, ENTPD4, ENTPD5, ENTR1, EPB41L3, EPHA10, EPOR, F5, F8, FAM114A2, FAM151A, FAM184A, FANCA, FBF1, FBN3, FBRS, FCHSD1, FCMR, FERMT3, FES, FGFR4, FHIP1A, FIBCD1, FILIP1L, FLII, FLNB, FLT4, FMNL1, FOXE1, FOXH1, FOXN4, FRA10AC1, FTCD, GFPT2, GGA3, GHDC, GIT2, GJD3, GLI1, GLS, GLUL, GLYCTK, GMPPA, GNAS, GOLGA8A, GORASP1, GPER1, GPHB5, GPR82, GPS1, GRB7, GREM1, GRHPR, GRIP1, GRIPAP1, GRK5, GSTM1, GSTM4, GTPBP8, HAAO, HACL1, HADHB, HAL, HAO2, HELZ2, HEMK1, HES3, HID1, HILPDA, HIVEP3, HLA-E, HLA-G, HNRNPH1, HNRNPH3, HPCA, HRH3, HS2ST1, HS6ST2, HSF1, HSPA1A, HSPA9, IFT27, IFT43, IGSF8, IL2RG, INPP5B, IQCE, IQSEC2, IRAK1, ITGAX, ITGB4, ITGBL1, JMJD1C, KCNAB2, KCNIP2, KCNQ2, KCNT1, KCTD10, KDF1, KDM2A, KDM5A, KDM5C, KHSRP, KIAA0319, KIF24, KIF26A, KIF5C, KIF6, KIFC2, KIRREL2, KMT5A, KPNA1, KRI1, KRTAP1-1, KRTAP5-3, L3MBTL1, LAMB1, LAP3, LARP4, LATS2, LAYN, LCK, LCP2, LDHD, LEAP2, LGALS8, LIPA, LMLN, LMNA, LOC124903372, LONP1, LOX, LRRC23, LRRC27, LRRC59, LRRFIP1, LYRM1, LZTR1, LZTS1, MAGEC3, MAGED2, MAN1C1, MAOB, MAPK8IP2, MAPK8IP3, MBNL1, MCF2L, MED12, MEIS3, METTL13, METTL17, MGST3, MICA, MICALL2, MLKL, MMEL1, MORN1, MRC2, MRO, MRPL55, MSLN, MTCL2, MTG2, MTMR6, MTURN, MXRA8, MYBBP1A, MYBPC3, MYH10, MYH13, MYH14, MYLK, MYO10, MYO1E, MYO7B, MYOM3, NAT10, NBEA, NBEAL2, NDRG1, NEIL2, NEK8, NELFE, NFE2L2, NIBAN2, NIN, NKX3-1, NMNAT1, NPHS1, NRCAM, NRDC, NT5C3A, OAS3, OBP2B, OBSCN, OPLAH, ORAI2, OSTF1, P3H2, PAK4, PAOX, PARP6, PATJ, PAX5, PAX8, PBX3, PBXIP1, PCED1A, PCNT, PCSK9, PDLIM2, PDZK1, PEX5, PFN2, PGAP3, PGRMC2, PHF20, PHLDB1, PHYHIP, PICALM, PIP4K2A, PKD1, PKM, PKN1, PKP4, PLAU, PLCH2, PLCXD3, PLEKHG3, PLEKHG5, PLXNB1, PMFBP1, PNLIP, POLA2, POLDIP3, POLR2A, POTEH, POU1F1, PPAN, PPFIA3, PPIP5K1, PPP1R12C, PPP6R1, PRMT3, PRMT5, PRODH, PRPF8, PRR13, PTK7, PTOV1, PTPRS, PXDN, PXN, PZP, RAB2B, RAB33A, RAB34, RAB6B, RAD52, RAI1, RAPGEF1, RAPGEF5, RAPGEFL1, RASAL3, RBM11, RBM19, RELA, RGL3, RGMB, RHBDD3, RIC8A, RIMS1, RNASET2, RNF123, RNF126, RNF216, RORA, RPGRIP1, RPL7A, RRP12, RSPH6A, RTN1, RUFY3, S100A1, SAFB, SBNO1, SCNN1D, SEC16B, SELENOM, SEMA4B, SEPHS2, SFMBT1, SFN, SH3PXD2A, SH3TC2, SHPRH, SIGIRR, SIGLEC1, SIRT3, SLC22A2, SLC26A5, SLC27A1, SLC27A4, SLC30A8, SLC38A7, SLC39A12, SLC44A2, SLC4A1, SLC4A9, SLC71A2, SLIT1, SLTM, SLX9, SMG7, SNAPC4, SNRNP200, SNRPN, SNX15, SP3, SPAG11B, SPHK2, SPIRE1, SPMIP6, SPRED2, SRC, STAB1, STRA6, STRN4, SUMF2, SUPT5H, SYCP1, SYMPK, SYN2, SYNGAP1, SYS1, SYT17, SYT2, SYT5, SYT6, SYTL3, TAL1, TBC1D9B, TCF19, TGM1, TK1, TLE1, TLN1, TMED7, TMEM156, TMEM209, TMEM59L, TNFRSF14, TNPO2, TNS3, TPM3, TRABD, TRERF1, TRIM39, TRIM47, TRPV1, TRPV6, TSNAXIP1, TTC31, TUBA8, TWNK, UBR4, UBXN7, ULBP1, ULBP2, ULBP3, USP42, USP47, USP54, UTP6, UTY, UVSSA, VARS2, VASP, VEGFA, VPS13C, WASHC5, WDFY4, WDR17, WDTC1, WNT11, XPO7, XYLT1, YEATS2, ZAP70, ZC3H4, ZC3HC1, ZCRB1, ZDHHC8, ZFP62, ZFYVE27, ZNF169, ZNF233, ZNF30, ZNF337, ZNF496, ZNF587, ZNF621, ZNF646, ZNF672, ZNF777, ZNF799, ZNG1C, ZYX
Column: 12864_2014_6922_MOESM1_ESM.xlsx-Table_I_627AltSplice-ENG
Caption: 3′SS and found 627 of them (68%) associated with alternative splicing events (Additional file **1**)  Additional file 1: Tables S1, S2 and S3. (XLSX 354 KB)

Genes (564): AAK1, ABCC11, ABCD4, ABHD14B, ACADS, ACAN, ACE2, ACER2, ACIN1, ACO1, ACSBG2, ACVR2B, ADAM12, ADAMTS8, ADCY3, ADGRG2, ADGRG6, ADORA1, ADSL, AGAP2, AKAP4, AKNAD1, ALKBH2, AMPD3, ANK2, ANKLE1, ANKRD13B, ANKRD13D, ANKRD18A, ANO7, ANP32E, ANPEP, AP2M1, AP3D1, APBB3, APLP1, APOA2, ARAP1, ARFGAP1, ARHGAP44, ARHGAP6, ARHGEF6, ARID3B, ARIH1, ARPC2, ARRDC1, ASAP3, ASB13, ATG16L2, ATG7, ATG9A, ATP11A, ATP8A1, ATPAF2, BABAM1, BAG1, BAK1, BAZ1B, BBX, BCR, BEAN1, BICDL1, BLM, BLOC1S6, BPI, BPIFB1, BPIFC, BPNT1, C19orf12, C1S, C2CD3, C3orf62, CACHD1, CACUL1, CAD, CADM4, CAMK1, CAMK2A, CANX, CAPN5, CARD9, CASKIN1, CCDC28B, CCDC47, CCDC81, CCDC88B, CCDC9, CCM2L, CCND1, CDH16, CDK11B, CDK5RAP2, CDKL1, CEP85, CGREF1, CHAF1B, CHIT1, CHRD, CHRNA1, CHRNA4, CLCN2, CLCN6, CLCNKB, CLEC18A, CLIP2, CLK3, CLPTM1, CLSTN3, CNOT3, CNOT9, CNPY2, CNTNAP1, COL11A2, COL16A1, COL6A1, COPS7B, COPZ1, CORO1A, CPT1C, CRHR1, CROCC, CSE1L, CSRNP1, CTNNA1, CTSA, CTSC, CUBN, CUL1, CYP2D7, DBNDD2, DBX1, DCAF1, DCP2, DDX31, DDX54, DDX55, DENND2B, DFFB, DISP3, DKK3, DLK1, DMBT1, DNAH3, DNM2, DPP9, DQX1, DROSHA, DRP2, DTYMK, DUS1L, DUSP12, DVL1, DYRK1B, DYRK4, E2F4, EEF2, EEFSEC, EID2, EIF3K, EMX1, ENTPD4, ENTPD5, ENTR1, EPB41L3, EPHA10, EPOR, F5, F8, FAM114A2, FAM151A, FAM184A, FANCA, FANCG, FBF1, FBN3, FBRS, FCHSD1, FCMR, FERMT3, FES, FGFR4, FHIP1A, FIBCD1, FILIP1L, FLII, FLNB, FLT4, FMNL1, FOXE1, FOXH1, FOXN4, FRA10AC1, FTCD, GFPT2, GGA3, GHDC, GIT2, GJD3, GLI1, GLS, GLUL, GLYCTK, GMPPA, GNAS, GOLGA8A, GORASP1, GPER1, GPHB5, GPR82, GPS1, GRB7, GREM1, GRHPR, GRIP1, GRIPAP1, GRK5, GSTM1, GSTM2, GSTM4, GTPBP8, HAAO, HACL1, HADHB, HAL, HAO2, HELZ2, HEMK1, HES3, HFE, HID1, HILPDA, HIVEP3, HLA-E, HLA-G, HNRNPH1, HNRNPH3, HP, HPCA, HRH3, HS6ST2, HSF1, HSPA1B, HSPA9, IFT27, IFT43, IGSF8, IL2RG, INPP5B, IQCE, IQSEC2, IRAK1, ITGAX, ITGB4, ITGBL1, JMJD1C, KCNAB2, KCNIP2, KCNQ2, KCNT1, KDF1, KDM2A, KDM5A, KDM5C, KHSRP, KIAA0319, KIF24, KIF26A, KIF5C, KIF6, KIFC2, KIRREL2, KMT5A, KPNA1, KRI1, KRTAP5-5, L3MBTL1, LAMB1, LAP3, LARP4, LATS2, LAYN, LCK, LCP2, LDHD, LEAP2, LGALS8, LIPA, LMLN, LMNA, LONP1, LOX, LRRC23, LRRC27, LRRC59, LRRFIP1, LYRM1, LZTR1, LZTS1, MAGEC3, MAN1C1, MAOB, MAPK8IP2, MAPK8IP3, MBNL1, MCF2L, MED12, MEIS3, METTL13, METTL17, MGST3, MICA, MICAL3, MICALL2, MLKL, MMEL1, MMP28, MORN1, MRC2, MRO, MRPL55, MSLN, MTCL2, MTG2, MTMR6, MTURN, MXRA8, MYBBP1A, MYBPC3, MYH10, MYH13, MYH14, MYLK, MYO10, MYO1E, MYO1H, MYO7B, MYOM3, NAT10, NBEA, NBEAL2, NDRG1, NEIL2, NEK8, NELFE, NIBAN2, NIN, NKX3-1, NMNAT1, NRCAM, NRDC, NT5C3A, OAS3, OBP2B, OBSCN, OPLAH, OR11A1, OSTF1, P3H2, PAK4, PAOX, PARP6, PATJ, PAX5, PAX8, PBX3, PBXIP1, PCED1A, PCNT, PCSK9, PDLIM2, PEX26, PEX5, PFN2, PGAP3, PGRMC2, PHF20, PHLDB1, PHYHIP, PICALM, PIP4K2A, PKD1, PKM, PKN1, PKP4, PLAU, PLCH2, PLCXD3, PLEKHG3, PLEKHG5, PLXNB1, PMFBP1, PNLIP, POLA2, POLDIP3, POLR2A, POTEH, POU1F1, PPAN, PPFIA3, PPIP5K1, PPP1R12C, PPP6R1, PRMT3, PRMT5, PRODH, PRODH2, PRPF8, PRR13, PTK7, PTOV1, PTPRS, PXDN, PXN, PZP, RAB2B, RAB33A, RAB34, RAB6B, RAD52, RAI1, RAPGEF1, RAPGEF5, RAPGEFL1, RASAL3, RBM11, RBM19, RELA, RGL3, RGMB, RHBDD3, RIC8A, RIMS1, RNASET2, RNF103, RNF123, RNF126, RNF216, RNPS1, RORA, RPGRIP1, RRP12, RSPH6A, RTN1, RUFY3, S100A1, SAFB, SBNO1, SCNN1D, SEC16B, SELENOM, SEMA4B, SEMA4F, SEPHS2, SFMBT1, SFN, SH3BP1, SH3PXD2A, SH3TC2, SHPRH, SIGIRR, SIGLEC1, SIRT3, SLC22A23, SLC26A5, SLC27A1, SLC27A4, SLC30A8, SLC38A7, SLC39A12, SLC44A2, SLC4A1, SLC4A9, SLC71A2, SLIT1, SLTM, SLX9, SNAPC4, SNRNP200, SNRPN, SP3, SPAG11B, SPHK2, SPIRE1, SPMIP6, SPRED2, SRC, STAB1, STRA6, STRN4, SUMF2, SUPT5H, SYCP1, SYMPK, SYN2, SYNGAP1, SYT17, SYT2, SYT5, SYT6, SYTL3, TADA2A, TAL1, TARP, TBC1D9B, TCF19, TGM1, TICAM2, TK1, TLE1, TLN1, TNFRSF14, TNPO2, TNS3, TPM3, TRA, TRABD, TRERF1, TRIM39, TRIM47, TRPV1, TRPV6, TSNAXIP1, TTC31, TTLL3, UBR4, UBXN7, ULBP1, ULBP2, ULBP3, USP42, USP47, USP54, UTP6, UTY, VARS2, VASP, VEGFA, VPS13C, WASHC5, WDFY4, WDR17, WDTC1, WNT11, XPO7, XYLT1, ZAP70, ZC3H4, ZC3HC1, ZCRB1, ZDHHC8, ZFP62, ZFYVE27, ZNF169, ZNF233, ZNF30, ZNF337, ZNF443, ZNF496, ZNF587, ZNF621, ZNF646, ZNF672, ZNF777, ZYX
Column: 12864_2014_6922_MOESM1_ESM.xlsx-Table_I_627AltSplice-Gene_name
Caption: 3′SS and found 627 of them (68%) associated with alternative splicing events (Additional file **1**)  Additional file 1: Tables S1, S2 and S3. (XLSX 354 KB)

Genes (438): AAK1, ABCC11, ABHD14B, ACADS, ACAN, ACE2, ACER2, ACIN1, ACO1, ACSBG2, ADAM12, ADAMTS8, ADCY3, ADGRG2, ADGRG6, ADORA1, AGAP2, AKAP4, AMER1, AMPD3, ANK2, ANKLE1, ANKRD13D, ANO7, ANPEP, AP3D1, APBB3, APLP1, APOA2, ARAP1, ARHGAP44, ARHGAP6, ARHGEF6, ARID3B, ARIH1, ARPC2, ARRDC1, ASAP3, ASB13, ATG7, ATP11A, ATP8A1, BAG1, BAK1, BAZ1B, BBX, BCR, BLM, BLOC1S6, BPI, BPIFB1, BPIFC, BPNT1, BRPF1, C15orf40, C1S, C2CD3, C3orf62, CACHD1, CAD, CAMK1, CANX, CAPN5, CARD9, CASKIN1, CCDC81, CCDC88B, CDH16, CDK11A, CDK5RAP2, CHAF1B, CHIT1, CHRD, CHRNA1, CHRNA4, CLCN2, CLCN6, CLCNKB, CLEC18B, CLIP2, CNOT3, CNOT9, CNPY2, CNTNAP1, COL11A2, COL16A1, COL6A1, COPS7B, COPZ1, CPT1C, CROCC, CSE1L, CSRNP1, CTNNA1, CTSA, CTSC, CUBN, CUL1, DBX1, DCAF1, DDX31, DDX54, DDX55, DENND2B, DFFB, DISP3, DLK1, DMBT1, DNAH17, DNAH3, DNM2, DPP9, DQX1, DROSHA, DRP2, DUS1L, DYRK1B, DYRK4, E2F4, EEFSEC, ENTPD4, ENTPD5, ENTR1, EPB41L3, EPHA10, EPOR, F5, F8, FAM114A2, FAM151A, FAM184A, FBN3, FCHSD1, FCMR, FES, FGFR4, FIBCD1, FILIP1L, FLII, FLNB, FLT4, FOXE1, FOXH1, FOXN4, FTCD, GFPT2, GHDC, GLI1, GLS, GLUL, GNAS, GOLGA8A, GPHB5, GRB7, GREM1, GRIP1, GRK5, GSTM1, GSTM4, HACL1, HADHB, HAL, HAO2, HELZ2, HES3, HID1, HILPDA, HIVEP3, HLA-E, HLA-G, HNRNPH1, HNRNPH3, HRH3, HS6ST2, HSF1, IFT27, IFT43, IGSF8, IL2RG, INPP5B, IQCE, IQSEC2, IRAK1, ITGAX, ITGB4, ITGBL1, JMJD1C, KCNAB2, KCNQ2, KCNT1, KDM2A, KDM5A, KDM5C, KHSRP, KIAA0319, KIF26A, KIF5C, KIF6, KIFC2, KIRREL2, KMT5A, KRI1, KRTAP1-1, KRTAP5-3, L3MBTL1, LAMB1, LAP3, LARP4, LATS2, LAYN, LCK, LCP2, LEAP2, LGALS8, LIPA, LMLN, LMNA, LONP1, LOX, LRRC23, LRRC27, LRRFIP1, LZTS1, MAGEC3, MAGED2, MAN1C1, MAOB, MAPK8IP2, MBNL1, MED12, MEIS3, METTL17, MICA, MICALL2, MLKL, MMP28, MRC2, MRO, MSLN, MTCL2, MTMR6, MXRA8, MYBBP1A, MYBPC3, MYH10, MYH13, MYH14, MYLK, MYO10, MYO1E, MYO7B, MYOM3, NAT10, NBEA, NBEAL2, NDRG1, NEIL2, NEK8, NELFE, NFE2L2, NIBAN2, NIN, NKX3-1, NMNAT1, NPHS1, NRCAM, NRDC, NT5C3A, OAS3, OBP2A, OBSCN, OPLAH, OSTF1, P3H2, PAOX, PARP6, PATJ, PAX5, PAX8, PBX3, PCNT, PCSK9, PDZK1, PEX5, PGAP3, PHF20, PHLDB1, PICALM, PIP4K2A, PKD1, PKM, PKN1, PKP4, PLAU, PLCH2, PLCXD3, PLEKHG3, PLEKHG5, PLXNB1, PMFBP1, PNLIP, POLR2A, POTEM, POU1F1, PPAN, PPP6R1, PRMT3, PRMT5, PRPF8, PRR13, PTK7, PTPRS, PXDN, PXN, PZP, RAB33A, RAD52, RAI1, RAPGEF1, RAPGEF5, RAPGEFL1, RASAL3, RBM11, RBM19, RELA, RGL3, RIC8A, RIMS1, RNF123, RORA, RPGRIP1, RRP12, RSPH6A, RTN1, S100A1, SAFB, SBNO1, SCNN1D, SEC16B, SEMA4B, SEPHS2, SFMBT1, SFN, SH3PXD2A, SH3TC2, SHPRH, SIGIRR, SIGLEC1, SIRT3, SLC22A2, SLC26A5, SLC27A1, SLC27A4, SLC30A8, SLC39A12, SLC44A2, SLC4A1, SLC4A9, SLIT1, SLTM, SMG7, SNAPC4, SNRNP200, SNRPN, SNX15, SP3, SPAG11B, SPHK2, SPIRE1, SPRED2, SRC, STAB1, STRA6, STRN4, SUMF2, SUPT5H, SYCP1, SYNGAP1, SYS1, SYT17, SYT2, SYT5, TADA2A, TAL1, TBC1D9B, TGM1, TK1, TLE1, TLN1, TMEM156, TMEM209, TMEM59L, TNFRSF14, TNPO2, TNS3, TOPBP1, TPM3, TRABD, TRERF1, TRIM39, TRPV1, TRPV6, TSNAXIP1, TTC31, TUBA8, UBR4, UBXN7, ULBP1, USP42, USP47, USP54, UTP6, UVSSA, VEGFA, VPS13C, WASHC5, WDFY4, WDR17, WDTC1, WNT11, XPO7, XYLT1, YEATS2, ZAP70, ZC3H4, ZCRB1, ZDHHC8, ZFP62, ZNF169, ZNF233, ZNF30, ZNF337, ZNF496, ZNF621, ZNF646, ZNF777, ZNF799, ZYX
Column: 12864_2014_6922_MOESM1_ESM.xlsx-Table_III_444CancerGenes-HGNC_symbol
Caption: 3′SS and found 627 of them (68%) associated with alternative splicing events (Additional file **1**)  Additional file 1: Tables S1, S2 and S3. (XLSX 354 KB)

Paper: PMC4320613
